Source: Rummagene, which extracts columns of genes from supplementary tables. Genes are given as human symbols even where the study used another organism, and not in the table's order.

Genes (131): AHR, ARNT, ATF1, ATF2, ATF3, ATF4, ATF6, BACH1, CBFA2T2, CDC5L, CEBPA, CEBPB, CEBPD, CEBPG, CREB1, DBP, DDIT3, E2F1, E2F4, E4F1, EGR1, EGR3, ELF1, ELF2, ELK1, ESR1, ESRRA, ETS1, ETS2, ETV4, ETV7, FOXA1, FOXC1, FOXJ1, FOXJ2, FOXM1, FOXQ1, GABPA, GABPB1, GABPB2, GATA3, GATA6, GTF2A1, GTF2A2, GTF3A, HIF1A, HLF, HMGA1, HSF1, HSF2, IRF1, IRF2, IRF7, IRF8, ITGAL, JUN, LMO2, MAF, MAFG, MAX, MAZ, MEF2A, MEIS1, MTF1, MYB, MYC, NF1, NFE2L1, NFE2L2, NFIL3, NR1H3, NR2F2, NR3C1, NRF1, PAX3, PAX6, PBX1, PCBP1, POU2F1, PPARA, PPARG, PRRX2, RB1, REL, RELA, REPIN1, REST, RFX1, RORA, RREB1, RUNX1, RUNX2, RXRA, RXRB, SF1, SMAD1, SMAD3, SMAD4, SOX9, SP1, SP3, SPI1, SREBF1, SRF, STAT1, STAT2, STAT3, STAT5A, STAT5B, STAT6, TBP, TCF12, TCF3, TCF4, TEAD1, TEF, TFAP2A, TFAP2C, TFAP4, TFCP2, TFDP1, TFDP2, TP53, UBP1, VDR, XBP1, YY1, ZBTB14, ZBTB18, ZHX2, ZNF384
Column: 41598_2019_49498_MOESM1_ESM.docx-1-TF
Caption: the ARACNE algorithm22–24 to nasal RNAseq data from a case-control asthma cohort (n = **1**)  Supplementary Materials

Genes (6): CCL17, CCL2, IL25, IL33, IL6, TSLP
Column: 41598_2019_49498_MOESM1_ESM.docx-2-Cytokine
Caption: the ARACNE algorithm22–24 to nasal RNAseq data from a case-control asthma cohort (n = **1**)  Supplementary Materials

Genes (148): AHR, AR, ARNT, ATF1, ATF2, ATF3, ATF4, ATF6, BACH1, BACH2, CBFA2T2, CBFA2T3, CDC5L, CEBPA, CEBPB, CEBPD, CEBPG, CREB1, DBP, DDIT3, E2F1, E2F4, E4F1, EGR1, EGR2, EGR3, ELF1, ELF2, ELK1, ESR1, ESRRA, ETS1, ETS2, ETV4, ETV7, FOXA1, FOXC1, FOXI1, FOXJ1, FOXJ2, FOXM1, FOXN1, FOXQ1, GABPA, GABPB1, GABPB2, GATA2, GATA3, GATA6, GFI1, GTF2A1, GTF2A2, GTF3A, HIF1A, HLF, HMGA1, HSF1, HSF2, IRF1, IRF2, IRF7, IRF8, ITGAL, JUN, KLF12, LEF1, LMO2, MAF, MAFG, MAX, MAZ, MEF2A, MEIS1, MIF, MTF1, MYB, MYC, NF1, NFE2, NFE2L1, NFE2L2, NFIL3, NKX3-1, NR1H3, NR2F2, NR3C1, NR6A1, NRF1, PAX3, PAX6, PAX8, PBX1, PCBP1, POU2F1, POU3F1, POU6F1, PPARA, PPARG, PRRX2, RB1, REL, RELA, REPIN1, REST, RFX1, RORA, RREB1, RUNX1, RUNX2, RXRA, RXRB, SF1, SMAD1, SMAD3, SMAD4, SOX5, SOX9, SP1, SP3, SPI1, SREBF1, SRF, STAT1, STAT2, STAT3, STAT4, STAT5A, STAT5B, STAT6, TBP, TCF12, TCF3, TCF4, TEAD1, TEF, TFAP2A, TFAP2C, TFAP4, TFCP2, TFDP1, TFDP2, TP53, UBP1, VDR, XBP1, YY1, ZHX2, ZNF384
Column: 41598_2019_49498_MOESM1_ESM.docx-3-TF
Caption: the ARACNE algorithm22–24 to nasal RNAseq data from a case-control asthma cohort (n = **1**)  Supplementary Materials

Genes (135): AHR, AR, ARNT, ATF1, ATF2, ATF3, ATF4, ATF6, BACH1, BACH2, CBFA2T2, CBFA2T3, CDC5L, CEBPA, CEBPB, CEBPD, CEBPG, CREB1, CRX, DBP, DDIT3, E2F1, E2F4, E4F1, ELF1, ELF2, ELK1, ESR1, ESRRA, ETS1, ETS2, ETV4, ETV7, FOXJ1, FOXJ2, FOXM1, GABPA, GABPB1, GABPB2, GATA1, GATA2, GATA3, GCM1, GFI1, GTF2A1, GTF2A2, GTF3A, HIF1A, HLF, HMGA1, HSF1, HSF2, IRF1, IRF2, IRF7, IRF8, ITGAL, JUN, KLF12, LEF1, LMO2, MAF, MAFG, MAX, MAZ, MEF2A, MEIS1, MIF, MTF1, MYB, MYC, NF1, NFE2, NFE2L1, NFE2L2, NFIL3, NKX3-1, NR1H3, NR3C1, NR6A1, NRF1, PAX5, PAX6, PAX8, PBX1, PCBP1, POU2F1, POU6F1, PPARA, RB1, REL, RELA, REPIN1, REST, RFX1, RORA, RREB1, RUNX1, RUNX2, RXRA, RXRB, SF1, SMAD1, SMAD3, SMAD4, SOX5, SP1, SP3, SPI1, SREBF1, SRF, STAT1, STAT2, STAT3, STAT4, STAT5A, STAT5B, STAT6, TAL1, TBP, TCF12, TCF3, TCF4, TEF, TFAP4, TFCP2, TFDP1, TFDP2, TP53, UBP1, VDR, XBP1, YY1, ZHX2, ZNF384
Column: 41598_2019_49498_MOESM1_ESM.docx-4-TF
Caption: the ARACNE algorithm22–24 to nasal RNAseq data from a case-control asthma cohort (n = **1**)  Supplementary Materials

Genes (5): NFIL3, SPI1, STAT3, STAT6, VDR
Column: 41598_2019_Article_49498.nxml--TF
Caption: Table **2**  Top-ranked TFs identified by NeTFactor for the peanut allergy biomarker, ranked by LASSO weightsNFIL3SPI1STAT3STAT6VDR

Paper: PMC6737052
